Paper: PMC7401623
Source: Rummagene, which extracts columns of genes from supplementary tables. Genes are given as human symbols even where the study used another organism, and not in the table's order.

Column: animals-10-01213.nxml--Milking_Units
Caption: The analysis of the data collected for each test (Table 2 and **Table 3**)  Results obtained for each milking unit tested for phase “c” length (%) at different operative vacuum levels and pulsator rates38–120G1G2G3G4G5G6G7G8G9Mean ± SD
Genes (6): BAG6 C6orf47 CLIC1 GPANK1 MSH5 PRB3
